Gene lists read by software from the paper's tables and supplementary files (Rummagene). Names were converted to human gene symbols, whatever the organism studied; row order is not kept.

Genes (728): ABCD2, ABHD2, ABHD5, ABI2, ABI3, ACE, ACOT7, ACP3, ACSL1, ACTN4, ACVR1, ACVR2A, ACVR2B, ADAM23, ADGRE2, ADGRE5, ADGRG1, AGFG1, AGPAT4, AGTRAP, AIF1, AIM2, AIRE, AKAP11, AKAP13, AKIRIN2, ALAS1, ALDH2, ALDH3B1, ALDH5A1, ALOX5, AMIGO2, ANKH, ANKRD22, ANPEP, AP5B1, APBA2, APOBEC3A, AQP3, AQP9, ARF3, ARG1, ARHGAP15, ARHGAP25, ARHGAP5, ARHGEF3, ARL11, ARL14EP, ARPC1B, ARRB2, ARSB, ARSD, ASCC1, ASF1A, ATG16L2, ATN1, ATP10D, ATP6V0D1, ATP6V1A, ATP6V1B2, ATP8B2, ATP8B4, AXIN2, B4GALT5, BACE1, BASP1, BBS1, BCAT1, BCL2A1, BCL2L11, BCL6, BEST1, BEX2, BICDL1, BMP2K, BPI, BST1, C19orf38, C3AR1, C5AR1, C5AR2, CALHM6, CAMK4, CAMKK2, CAMP, CASP4, CASP7, CBFA2T2, CBR3, CBX7, CCL4, CCND2, CCND3, CCR1, CCR8, CD163, CD1D, CD200R1, CD24, CD28, CD302, CD38, CD5, CD53, CD6, CD68, CD74, CD79B, CD82, CD93, CDA, CDK10, CDKN1B, CDR2, CEACAM1, CEACAM4, CEACAM8, CEBPB, CEBPD, CELF2, CEP57, CEP68, CFLAR, CHD6, CHMP7, CHP1, CIITA, CKAP4, CLDND1, CLEC4D, CLEC4E, CLEC7A, CLIC3, CNST, CNTNAP1, CORO1C, CPD, CPPED1, CRCP, CREB5, CREBL2, CRIP2, CRISPLD2, CROCC, CSF2RA, CSF2RB, CSF3R, CSGALNACT2, CSTA, CTSD, CXCL16, CXCR1, CXCR2, CYLD, CYP4F22, CYP4F3, CYSTM1, DAPK1, DAPK2, DBP, DDIT4, DDX39A, DEFA1, DEFA3, DENND3, DGAT2, DGKA, DIMT1, DLST, DOCK5, DOCK9, DOK3, DPP3, DSC2, DUSP1, DUSP16, DUSP6, DYRK2, DYSF, EDA, EDARADD, EDEM1, EEIG1, EEPD1, EGLN3, EGR3, EHD4, EIF4G3, ELAPOR1, ELOA, ELOVL6, ELP2, ENO2, ENPP5, EPB41, EPHA4, EPHB6, ERGIC1, ERLIN1, ESYT1, ESYT2, ETS2, EXTL3, EZR, FAAH2, FAM117A, FAR1, FAR2, FBN2, FBXL16, FBXL3, FBXO6, FCAR, FCER1G, FCGR1A, FCGR2A, FCGR2B, FCGR2C, FCGR3A, FCGR3B, FES, FFAR2, FGD2, FGD4, FGR, FKBP5, FLT3, FLT3LG, FLVCR2, FOS, FOSB, FOXO1, FPR1, FPR2, FRAT1, FRAT2, FXR1, FXYD5, G0S2, G6PD, GALC, GALNT6, GALT, GAPDH, GAS7, GATA3, GCA, GFOD1, GGA2, GGT7, GK, GLT1D1, GLUL, GMIP, GNG10, GOLIM4, GPATCH8, GPCPD1, GPR15, GPR183, GRAP, GRAP2, GRK3, GSAP, GSR, GSTK1, GZMB, H1-0, HABP4, HAL, HCAR3, HCLS1, HERPUD1, HIBADH, HID1, HK3, HMGB2, HSPA6, HSPB1, HTT, ICAM1, ICAM2, ICOS, ICOSLG, ID2, IFITM3, IFNGR1, IFNGR2, IFT80, IGF2R, IGSF6, IL10RA, IL11RA, IL12RB1, IL13RA1, IL16, IL18, IL1R1, IL1R2, IL23A, IL32, INKA2, INPP4B, INSR, IRAG1, IRAK3, IRF2BP2, IRF2BPL, IRF5, IRF8, IRS2, ISCU, ISG20, ITGAM, ITGAX, ITPKB, ITPRIP, JAK2, JDP2, KATNAL1, KCNA3, KCNE1, KCNE3, KCTD7, KDM2A, KDM3A, KDSR, KIAA0513, KIF13A, KIF13B, KIF22, KLF12, KLF9, KLHL36, KLRD1, LAMP2, LAT2, LCN2, LDLRAD3, LEPROTL1, LHFPL2, LIG1, LILRA2, LILRA5, LILRB2, LIMK1, LIN7A, LMNA, LPCAT1, LPCAT2, LRATD2, LRG1, LRRC4, LRRK2, LTB, LTBR, LTF, LY9, LYN, LYRM7, MACIR, MAML2, MAML3, MAN1C1, MAP3K1, MAP3K20, MAP4K2, MAPK1, MAPKAPK2, MARVELD1, MAST4, MBOAT2, MCEMP1, MCL1, MEFV, MEGF9, METTL16, MFHAS1, MGAM, MLC1, MMP25, MMP8, MMP9, MNDA, MPO, MPP1, MPRIP, MPZL1, MRTFA, MSN, MSRB1, MTERF4, MX1, MXD1, MYBBP1A, MYO1G, NADK, NAMPT, NBPF9, NCF1, NCF2, NCF4, NCOR2, NDST1, NEFL, NELL2, NFAM1, NFE2, NFIL3, NFKBIA, NIPAL3, NIPSNAP1, NLRC4, NMT2, NPL, NR1D1, NSMF, NT5E, NTNG2, NUDT16, NUSAP1, OGFRL1, OSBPL5, OSBPL7, P2RX1, P2RX5, P2RY10, P2RY13, PADI2, PADI4, PAG1, PALM2AKAP2, PAQR4, PASK, PATJ, PBXIP1, PCM1, PCNX2, PDE4DIP, PDE6B, PDGFB, PEAK3, PEBP1, PELI1, PFKFB2, PFKFB4, PGD, PHC2, PHOSPHO1, PI16, PIK3C2B, PIK3CD, PKIA, PLA2G4B, PLAUR, PLBD1, PLCG2, PLD1, PLEKHB1, PLEKHO2, PLK3, PLOD1, PLXNA1, PLXNA3, PLXNC1, PNMA1, POU2F2, POU6F1, PPARD, PPP1R2, PRAM1, PRDM1, PRDX2, PREPL, PREX1, PRF1, PRKCD, PRRG4, PRXL2B, PSEN1, PSIP1, PSTPIP2, PTAFR, PTGDR2, PTGER4, PTGS2, PTMA, PTPA, PTPN18, PTPRE, PTPRJ, PUS7L, PXN, PYGL, PYGM, QPCT, QSOX1, RAB13, RAB31, RAB32, RAB3D, RAB44, RAP1GDS1, RASGRP4, RBP7, RCAN3, RCN1, RELT, REPS2, RGCC, RHBDF2, RLIM, RMND5B, RNASE2, RNASE6, RNF144B, RNF214, RNF43, RPE, RPL12, RPL32, RPL36, RPL38, RPS27, RRAS, RTN3, RUNX1, S100A11, S100A12, S100A8, S100P, S1PR1, SAP18, SAP30, SARM1, SAT1, SCAI, SCD, SCPEP1, SEC14L1, SECTM1, SELENOM, SEMA4B, SEMA4C, SEMA5A, SERPINA1, SERPINB1, SETBP1, SGMS2, SGSH, SGTB, SH3BP2, SH3GLB1, SIGLEC10, SIGLEC14, SIRPA, SIRPB1, SIRPB2, SKAP2, SKP1, SLA, SLAMF1, SLAMF6, SLC11A1, SLC19A1, SLC1A5, SLC22A15, SLC22A4, SLC25A37, SLC26A11, SLC2A5, SLC2A8, SLC31A2, SLC35F6, SLC39A10, SLC39A11, SLC43A2, SLC7A7, SLC8A1, SMAP2, SMIM7, SMYD5, SNRPN, SNX11, SOCS1, SOD1, SOD2, SORBS3, SORT1, SPI1, SPIDR, SPOCK2, SPON2, SPTLC2, SQSTM1, SRGAP2, SRGN, SRSF8, SSH2, ST3GAL1, STAT5B, STEAP4, STING1, STS, STT3B, STX11, STX16, STX3, STXBP1, SUPT4H1, SUSD1, SUSD3, SUSD4, SVIP, SYNE1, SYNE3, SYPL1, SYTL3, TAB2, TAF9B, TAGAP, TALDO1, TBC1D1, TBC1D8, TBXAS1, TCF7, TDP1, TESC, TESPA1, TFEB, THBS1, TIAM1, TIMP2, TJP3, TKT, TLE4, TLE5, TLN1, TLR2, TLR4, TLR6, TLR8, TM6SF1, TMED4, TMEM123, TMEM14C, TMEM200A, TMEM245, TMEM63A, TMEM63C, TMT1A, TNFAIP8, TNFRSF10B, TNFRSF10C, TNFRSF11A, TNFRSF1B, TNFRSF25, TNS3, TOGARAM2, TOMM70, TP53BP1, TPCN1, TPM2, TPPP, TPRG1L, TPST1, TPX2, TRADD, TRAF1, TREM1, TRIB1, TRIM25, TRIM73, TRMT1, TRMT10C, TSC22D3, TSHZ3, TSPAN18, TSPAN5, TSPYL2, TSPYL4, TTC3, TTC39C, TTYH2, TUBA4A, TULP4, UBE2L6, UBQLN2, UBTF, USP15, USP46, UXS1, VASP, VIM, VMP1, VNN1, VPS26A, VPS35, VSIG1, VSIR, WARS1, WAS, WDFY3, WDR41, WDR6, WHRN, WNT10A, WNT7A, WWP1, XPC, YPEL1, YY1, ZBED4, ZBTB25, ZC3H12D, ZDHHC11B, ZDHHC7, ZEB2, ZFP36, ZNF101, ZNF106, ZNF14, ZNF184, ZNF304, ZNF395, ZNF467, ZNF549, ZNF615
Column: 12920_2018_376_MOESM8_ESM.xlsx-GCA_T4_vs_Control_2-geneID
Caption: during the acute phase of disease and then normalising as disease quiesces. From the CD**8**  Table S5. Differential expression results CD8. (XLSX 1097 kb)

Genes (222): ABCD2, ACE, ACSL1, ADGRE5, AGTRAP, AIF1, AKIRIN2, ALDH2, ALDH3B1, ALOX5, ANXA7, ARG1, ARHGAP15, ARL11, ARSD, ATP6V0D1, AXIN2, BASP1, BCAT1, BEX2, BLVRB, BPI, BST1, C19orf38, C3AR1, CCR8, CD163, CD1D, CD300C, CD300LF, CD63, CD74, CD96, CDA, CDKN1B, CDR2, CEACAM4, CEACAM8, CEBPD, CEP68, CFLAR, CFP, CLDND1, CLEC4D, CLEC4E, CLIC1, CORO1C, CPD, CPPED1, CREBL2, CRISPLD2, CRY2, CSF2RA, CSF3R, CSTA, CTSH, CXCL16, CYLD, CYP4F3, DGAT2, DOK3, DYSF, EDARADD, EPB41, ETS2, EZR, FAM107B, FBXL16, FBXL3, FCGR2A, FCGR3A, FES, FFAR2, FGR, FLT3, FLVCR2, FOSB, FPR1, FPR2, GABARAP, GALT, GAS7, GATA3, GCA, GLT1D1, GLUL, GSR, HAL, HSPA6, ICAM1, IL13RA1, IL1R2, INKA2, INTS12, IRAG1, IRAK3, IRF8, ISCU, JDP2, KATNAL1, KCNE3, KDM3A, KIAA0513, KIF13B, KLRD1, LAT2, LGALS3, LHFPL2, LILRB2, LIN7A, LPCAT2, LRATD2, LRG1, LRIG1, LRP1, LRRC4, LTB, LTBR, LTF, LYN, MARVELD1, MCEMP1, MEFV, MGAT4A, MSRB1, MTERF4, MTM1, NADK, NCF1, NDST1, NELL2, NFE2, NFIL3, NIPAL3, NLRC4, NRGN, NUMB, P2RX1, P2RY10, PADI2, PADI4, PAG1, PASK, PDE4DIP, PEBP1, PFKFB4, PGD, PHC2, PLAUR, PLBD1, PLEKHO2, PLOD1, PSAP, PSIP1, PTAFR, PTPRE, PYGL, QPCT, RAB24, RAB31, RAB3D, RAB44, RBP7, REEP4, RGCC, RNASE2, RNF135, RNF144B, ROGDI, RUNX1, S100A12, S100A8, S100P, S1PR1, SAP18, SAP30, SECTM1, SERPINA1, SIGLEC14, SIRPA, SIRPB1, SLC11A1, SLC15A3, SLC22A15, SLC31A2, SLC7A7, SLC8A1, SNRPN, SOD1, SOD2, SORT1, SPI1, SPIDR, SPON2, SRC, SRGAP2, SRGN, SRSF8, STXBP1, TAB2, TALDO1, THBS1, TKT, TLR4, TM6SF1, TMT1A, TNFSF13, TNS3, TRAM1, TREM1, TRIB1, TRPM2, TSHZ3, TYK2, VSIR, WDFY3, WWP1, ZBED4, ZDHHC11B, ZDHHC7, ZNF217, ZNF467
Column: 12920_2018_376_MOESM8_ESM.xlsx-GCA_T5_vs_Control_2-geneID
Caption: during the acute phase of disease and then normalising as disease quiesces. From the CD**8**  Table S5. Differential expression results CD8. (XLSX 1097 kb)

Genes (34): ARCN1, ASCC1, CAND1, CARD8, CSAD, DHX34, DMPK, EIF2B5, ENTR1, EOLA1, EXTL3, FTSJ1, GGA3, GIGYF2, GZMB, INCENP, INTS14, LAMTOR4, MATR3, MYO19, NCAPD3, NDEL1, NDUFS7, NPRL2, PDZD4, PIGH, RNF213, SAP18, SF1, SPPL2B, SRRT, STX18, WDR91, ZNF343
Column: 12920_2018_376_MOESM10_ESM.csv--GeneID
Caption: a history of PMR, and bilateral blindness and death within 12 months (Additional file **10**)  Table S7. Significant CD4 genes shared by phenotypes at T1. (CSV 4 kb)

Genes (146): ABCD2, ABLIM1, ABTB1, AKAP7, AMPH, ANAPC2, ANKFY1, ARGLU1, ARHGAP15, ARL2BP, CACNA1I, CALR, CAMK1D, CASP7, CD44, CD52, CDR2, CNST, COL9A2, CREBL2, CTCF, DALRD3, DBNL, DCAF8, DDX51, DPEP2, DTX3L, DTYMK, EEPD1, EIF5B, ELL2, EPB41, EXD3, FAM117A, FMNL3, FOXO1, FPGT-TNNI3K, GALNT6, GATAD1, GBP1, GIMAP5, GIPR, GLG1, GOLGA8B, GPA33, HABP4, HEATR5B, HERC5, HEXA, HNRNPA1, HNRNPA2B1, HP1BP3, IFITM1, IL10RA, IL27RA, IL2RG, IL32, IRF1, ITGA5, ITGB7, KCNC4, KCNMB4, KDM3A, KIAA0513, KIF5A, LDHB, LMBR1L, LRRN2, LTB, MACF1, MAP4K2, MARCKSL1, MAST4, MED17, MT-ND6, MTERF4, MTURN, NAP1L1, NCOR2, NFRKB, NHLRC3, NIPAL3, NIT1, NLRC5, NLRP1, NPHP3, NSD3, NUDT16, OGT, ORMDL1, PARP8, PGPEP1, PIK3C3, PIK3IP1, PLPP5, PNISR, PNMA1, POLR1A, PSME1, RASSF5, RELB, RGCC, RHNO1, S1PR1, SH3KBP1, SH3RF3, SKAP1, SKIL, SLC12A6, SLC35D2, SMARCC1, SNX20, SORL1, SPN, SPTAN1, SRSF1, ST8SIA1, STK4, TACC3, TARS3, TCF7, TEC, TIMCC, TIMD4, TMEM229B, TMEM43, TMSB4X, TMX4, TNFAIP8, TPP2, TRAF3IP3, TSPYL2, TSPYL4, UAP1L1, UBASH3B, UBE2L6, VCL, VIPR1, VWA5A, WDR82, WSB1, WWP1, XPO6, ZFYVE21, ZNF451, ZNF548
Column: 12920_2018_376_MOESM9_ESM.xlsx-CD4_polynom_modelling-geneID
Caption: CD4+ and CD8+ cells across the six time points. Using this approach, we detected 17**9**  Table S6. Significant polynomial modelling results. (XLSX 62 kb)

Paper: PMC6057030 (part 3 of 3)
